Source: Rummagene, which extracts columns of genes from supplementary tables. Genes are given as human symbols even where the study used another organism, and not in the table's order.

Genes (302): ABL1, ABO, ACAT1, ACE, ACP3, ADAM17, ADAM33, ADH1C, ADH5, ADK, AK1, AKR1B1, AKR1C1, AKR1C2, AKR1C3, AKT1, ALB, AMD1, AMY1A, AMY1B, AMY1C, AMY2A, ANG, APAF1, APRT, AR, ARF4, ARG1, ATIC, AURKA, BACE1, BCAT2, BCHE, BCL2L1, BHMT, BIRC7, BLVRB, BMP2, BST1, BTK, CA1, CA2, CASP1, CASP3, CASP7, CBR1, CBS, CCL5, CCNA2, CDA, CDC42, CDK1, CDK2, CDK3, CDK4, CDK6, CDK7, CES1, CFB, CFD, CHEK1, CHIT1, CLK1, CRABP2, CSK, CTNNA1, CTSB, CTSG, CTSK, CTSS, CYP19A1, CYP1A1, CYP1A2, CYP1B1, CYP2C19, CYP2C9, DAPK1, DCK, DCPS, DHFR, DHODH, DOT1L, DPEP1, DPP4, DTYMK, DUSP6, DUT, EEA1, EGFR, EIF4E, ELANE, EPHB4, EPHX2, ERBB4, ESR1, ESR2, ESRRG, F10, F11, F2, F7, FABP3, FABP4, FABP5, FABP6, FABP7, FDPS, FECH, FGFR1, FGG, FKBP1A, FKBP1B, FKBP3, FNTA, FOLH1, GART, GC, GCK, GLO1, GP1BA, GPI, GRB2, GSK3B, GSR, GSTA1, GSTA3, GSTM1, GSTM2, GSTP1, GSTT2B, HADH, HCK, HDAC8, HEXB, HINT1, HMGCR, HMOX1, HNF4G, HNMT, HRAS, HSD11B1, HSD17B1, HSP90AA1, HSP90AB1, HSPA8, IGF1, IGF1R, IL2, IMPDH2, INSR, ISG20, ITGAL, ITK, IVD, JAK2, JAK3, KAT2B, KCNH2, KCNH6, KCNH7, KDR, KIF11, KIT, LCK, LCN2, LGALS7, LGALS7B, LTA4H, LYZ, MAN1B1, MAOA, MAOB, MAP2K1, MAPK1, MAPK10, MAPK14, MAPK8, MAPKAPK2, MDM2, ME2, MET, MIF, MME, MMP1, MMP12, MMP13, MMP2, MMP3, MMP8, MMP9, MTAP, MTHFD1, NMNAT1, NOS2, NOS3, NQO1, NQO2, NR1H2, NR1H3, NR1H4, NR1I2, NR1I3, NR3C1, NR3C2, NT5M, OAT, OTC, PADI4, PAH, PAK6, PAPSS1, PARP1, PCK1, PCTP, PDE4B, PDE4D, PDE5A, PDK2, PDPK1, PGF, PGR, PIK3R1, PIM1, PKLR, PLA2G10, PLA2G2A, PLAU, PNMT, PPARA, PPARD, PPARG, PPIA, PPP1CC, PPP5C, PRKACA, PRKCQ, PROCR, PSAP, PTPN1, PYGL, RAB5A, RAC1, RAN, RAP2A, RARA, RARB, RARG, RBP4, REN, RFK, RNASE2, RNASE3, RORA, RXRA, RXRB, S100A9, SDS, SEC14L2, SELE, SERPINA1, SETD7, SHBG, SHMT1, SOD2, SORD, SRC, STAT1, STS, SULT1A1, SULT1E1, SULT2A1, SULT2B1, SYK, TAP1, TEK, TGFB2, TGFBR1, TGM3, THRA, THRB, TK1, TNK2, TNNC1, TP53, TPH1, TPSB2, TRAPPC3, TREM1, TTPA, TTR, TYMS, UAP1, UCK2, UGT1A1, UGT1A10, UGT1A7, UGT1A9, VDR, WAS, XIAP, YARS1, ZAP70
Column: 12672_2026_4408_MOESM1_ESM.xlsx-Table_S1-Table_S1_Complete_list_of_306_predicted_DHA_targets

Genes (2327): A1BG, AACS, AADAC, AADAT, AASS, ABAT, ABCA1, ABCA6, ABCA8, ABCA9, ABCB11, ABCB4, ABCC10, ABCC2, ABCC4, ABCG2, ABCG5, ABCG8, ABHD14B, ABHD15, ABHD18, ABHD2, ABHD6, ABI3BP, ABLIM3, ABRACL, ACAA1, ACAA2, ACACB, ACADL, ACADM, ACADS, ACADSB, ACADVL, ACAT1, ACBD6, ACKR5, ACLY, ACMSD, ACOT12, ACOX1, ACOX2, ACSL1, ACSL4, ACSL5, ACSM2A, ACSM2B, ACSM3, ACSM5, ACTL6A, ACTR3C, ACVR1C, ACYP1, ADAMDEC1, ADAMTS1, ADAMTS13, ADAMTS2, ADAMTSL2, ADAMTSL3, ADAP2, ADAR, ADGRA3, ADGRG2, ADGRG6, ADGRG7, ADH1A, ADH1B, ADH1C, ADH4, ADH6, ADHFE1, ADIRF, ADK, ADNP, ADRA1A, ADRB2, ADSL, AFM, AFP, AGAP1, AGL, AGO2, AGPAT1, AGPAT2, AGTR1, AGXT, AGXT2, AHSG, AIDA, AIG1, AK3, AKAP12, AKIP1, AKR1B10, AKR1C3, AKR1C4, AKR1D1, AKR7A3, ALAS1, ALB, ALDH1B1, ALDH1L1, ALDH2, ALDH3A1, ALDH4A1, ALDH5A1, ALDH6A1, ALDH8A1, ALDOA, ALDOB, ALG6, ALKAL2, ALLC, ALMS1, ALPK3, ALPL, ALYREF, AMDHD1, AMIGO2, AMN1, AMOTL2, AMT, ANG, ANGPTL1, ANGPTL3, ANGPTL4, ANGPTL6, ANK3, ANKRD27, ANKRD29, ANKRD37, ANKRD55, ANLN, ANO1, ANO10, ANP32E, ANTXR2, ANXA10, ANXA2, ANXA3, AOX1, AP3M2, AP3S1, APCS, APLNR, APOA1, APOA4, APOA5, APOBEC3B, APOC2, APOC3, APOF, APOL1, APOL6, APOLD1, APOM, AQP3, AQP9, AR, ARFGEF3, ARG1, ARHGAP10, ARHGAP42, ARHGEF26, ARHGEF3, ARID3A, ARID4A, ARLN, ARMC1, ARMC6, ARMCX3, ARPC1A, ARPC1B, ARPC3, ARRDC4, ARSL, ART4, ASAP1, ASAP2, ASF1B, ASGR1, ASGR2, ASL, ASPA, ASPDH, ASPG, ASPM, ASPN, ASRGL1, ASS1, ATAD2, ATF3, ATF5, ATIC, ATOH8, ATOX1, ATP11C, ATP1A1, ATP6AP1, ATP6V1C1, AURKA, AURKB, AVPI1, AVPR1A, AXL, AZGP1, B3GALNT1, B3GAT1, B3GNT5, BAAT, BANF1, BARD1, BASP1, BBOX1, BCAP31, BCAT1, BCHE, BCKDHB, BCLAF3, BCO2, BDH1, BDH2, BEX2, BGN, BHLHE40, BHMT, BHMT2, BICC1, BIK, BIRC5, BKGD, BLM, BLNK, BLTP2, BMP5, BMPER, BOK, BOLA1, BOLA3, BORA, BPGM, BRD3OS, BRI3BP, BRIP1, BST2, BTBD3, BUB1B, BZW2, C10orf88, C11orf96, C12orf57, C12orf75, C17orf58, C17orf75, C1QA, C1QB, C1QC, C1QTNF1, C1R, C1RL, C1S, C1orf162, C1orf198, C1orf216, C2, C21orf91, C2orf68, C2orf76, C4BPA, C4orf46, C5orf34, C6, C6orf62, C7, C8A, C8B, C8orf33, C8orf76, C9, C9orf152, C9orf40, C9orf72, CA12, CA2, CA5A, CABLES2, CABYR, CACYBP, CALHM6, CAMK2B, CAMSAP2, CANT1, CAP2, CAPG, CAPN3, CAPNS1, CASP4, CAT, CAVIN2, CBFA2T3, CBLL1, CBR4, CBS, CBX1, CBX4, CCBE1, CCDC102B, CCDC137, CCDC170, CCDC198, CCDC25, CCDC28A, CCDC3, CCDC34, CCDC68, CCDC71L, CCDC77, CCDC86, CCHCR1, CCL16, CCL19, CCL2, CCL20, CCL21, CCL23, CCL4, CCL5, CCN1, CCNA2, CCNB1, CCNB2, CCND1, CCNE2, CCNL1, CCR1, CCT6A, CD109, CD14, CD160, CD163, CD1D, CD200, CD24, CD34, CD4, CD5L, CD69, CD81, CD8A, CDA, CDC123, CDC20, CDC23, CDC25B, CDC37L1, CDC45, CDC6, CDC7, CDCA2, CDCA3, CDCA4, CDCA5, CDCA7, CDCA7L, CDCA8, CDH1, CDH13, CDH19, CDHR2, CDHR5, CDK1, CDK4, CDK5, CDK7, CDKN2A, CDKN2C, CDKN3, CDO1, CDT1, CEBPA, CEBPD, CEL, CELF6, CELSR3, CENPE, CENPF, CENPH, CENPK, CENPL, CENPM, CENPQ, CENPU, CENPW, CEP131, CEP55, CEP68, CEP72, CERS2, CES2, CES3, CES4A, CES5A, CETN2, CETP, CFB, CFD, CFH, CFHR2, CFHR3, CFHR4, CFHR5, CFI, CFL2, CFP, CH25H, CHEK1, CHEK2, CHI3L1, CHIC2, CHMP4C, CHRD, CHST4, CHST7, CHTF18, CIDEB, CIPC, CISH, CITED2, CKAP2, CKAP2L, CKAP5, CKLF, CKS1B, CKS2, CLDN1, CLDN10, CLDN2, CLEC1B, CLEC4G, CLEC4M, CLGN, CLIC1, CLK2, CLN3, CLN8, CLRN3, CLTRN, CLU, CLYBL, CMBL, CMSS1, CNDP1, CNGA1, CNIH4, CNOT11, CNOT6, CNTN3, COA6, COBLL1, COCH, COG2, COG5, COL15A1, COL1A2, COL21A1, COL2A1, COL4A1, COL4A2, COL5A2, COLEC10, COLEC11, COLEC12, COMMD2, COMT, COP1, CORO2A, COX6B1, COX7A1, COX7B2, COXFA4L2, COXFA4L3, CP, CPB2, CPD, CPE, CPEB3, CPED1, CPLX1, CPN1, CPN2, CPS1, CPSF3, CPT2, CREB3L4, CREBL2, CREM, CRHBP, CRIP3, CRISPLD2, CRNKL1, CRP, CRYAA, CRYL1, CS, CSE1L, CSF1R, CSF3R, CSNK2B, CSRNP1, CSRP2, CST1, CST7, CSTF2, CTBS, CTH, CTHRC1, CTNNA2, CTNNA3, CTNND2, CTSA, CTSO, CTXND1, CUTA, CUX2, CWC27, CXCL11, CXCL12, CXCL14, CXCL2, CXCL6, CXCL8, CXCR2, CYB5A, CYB5D2, CYC1, CYFIP2, CYP1A1, CYP1A2, CYP26A1, CYP2A13, CYP2A6, CYP2A7, CYP2B6, CYP2C18, CYP2C19, CYP2C8, CYP2C9, CYP2E1, CYP2J2, CYP39A1, CYP3A4, CYP3A43, CYP3A5, CYP3A7-CYP3A51P, CYP4A11, CYP4F11, CYP4F12, CYP4F2, CYP4F3, CYP4V2, CYP4X1, CYP7B1, CYP8B1, CYREN, CYSTM1, CYTIP, DACH1, DAO, DARS2, DBF4, DBH, DBNDD1, DBT, DCAF11, DCAF16, DCAF4L2, DCDC2, DCK, DCLRE1B, DCN, DCUN1D3, DCXR, DDB2, DDIAS, DDOST, DDX39A, DEFB1, DEK, DENND5A, DEPDC1, DEPDC1B, DEPDC7, DGAT2, DHODH, DHRS1, DHTKD1, DIO1, DIRAS3, DKK1, DKK4, DLC1, DLG5, DLGAP5, DMAC1, DMGDH, DNAJB11, DNAJB6, DNAJC12, DNAJC22, DNAJC6, DNAJC9, DNALI1, DNASE1L3, DNMT1, DNMT3B, DNMT3L, DONSON, DPT, DPYS, DRC8, DROSHA, DSG1, DSN1, DSTYK, DTL, DTX1, DUSP1, DUSP10, DUSP12, DUSP16, DUSP2, DUSP5, DUSP6, DUSP9, DUT, DYNLL1, DYNLT2B, DYNLT5, DYRK2, E2F3, E2F5, E2F7, E2F8, EBF1, ECHDC1, ECHDC2, ECHDC3, ECHS1, ECM1, ECM2, ECRG4, ECT2, EDEM1, EDIL3, EDNRB, EEF1A2, EFCAB7, EFHD1, EFNA1, EFNA4, EGR1, EGR2, EGR3, EHD3, EHHADH, EID2B, EIF1AY, EIF2D, EIF3D, EIF3H, EIF5, EIF5A2, ELFN1, ELOC, ELOVL2, ELOVL6, ELOVL7, EMILIN1, EML6, ENAH, ENDOG, ENO3, ENOPH1, ENPEP, ENPP1, ENPP2, ENPP4, ENTPD5, EOGT, EOMES, EPAS1, EPB41L4B, EPDR1, EPHA2, EPHX2, EPPK1, EPRS1, EPS8L3, ERGIC1, ERICH5, ERLIN1, ERMP1, ERRFI1, ESM1, ETFDH, ETFRF1, ETNK2, ETNPPL, ETS2, EVA1A, EVI2B, EXO1, EXOC2, EXOC3L4, EXPH5, EZH2, F11, F12, F13A1, F13B, F2, F7, F8, F9, FAAH, FAAH2, FABP1, FABP5, FAH, FAHD2A, FAIM, FAM110C, FAM133A, FAM13A, FAM149A, FAM151A, FAM162B, FAM168A, FAM169A, FAM20B, FAM216A, FAM217B, FAM220A, FAM221A, FAM222A, FAM229B, FAM3B, FAM50A, FANCE, FANCF, FANCG, FANCI, FAP, FAS, FAT1, FAT4, FAXDC2, FBL, FBLN5, FBP1, FBXO21, FBXO43, FBXO45, FBXO8, FCAMR, FCER1G, FCGR2B, FCGR3B, FCGRT, FCN2, FCN3, FDCSP, FDPS, FEN1, FERMT1, FERMT2, FERRY3, FETUB, FEZ1, FGA, FGB, FGD4, FGF13, FGG, FGL1, FGL2, FGR, FHL1, FHL2, FIBP, FIGNL1, FIRRM, FITM1, FLAD1, FLVCR1, FMO2, FMO3, FMO4, FMOD, FNBP1L, FNDC4, FNDC5, FNIP2, FOS, FOSB, FOXA3, FOXF1, FOXM1, FOXO1, FOXQ1, FPR1, FREM2, FRMD3, FSAF1, FST, FSTL5, FTCD, FTH1, FTSJ3, FUNDC1, FUOM, FXN, FXYD1, FXYD6, FYB2, FYN, FZD6, G0S2, G2E3, G6PC1, G6PD, GABARAPL1, GABBR2, GADD45A, GADD45B, GADD45G, GAMT, GAPDH, GAREM1, GAS1, GAS2L3, GASK1A, GATD3, GBA3, GBP1, GBP2, GCDH, GCGR, GCH1, GCKR, GCLC, GDA, GDAP1, GDF2, GDPD1, GEM, GEMIN2, GET3, GFRA1, GGH, GGPS1, GGT5, GGTLC1, GHR, GIMAP4, GINS1, GINS3, GIPC2, GJA1, GJB2, GJC1, GK, GK3, GLA, GLDC, GLMN, GLMP, GLOD4, GLRX, GLS2, GLT1D1, GLTPD2, GLUD1, GLYAT, GLYCTK, GMCL1, GMFB, GMNN, GNA14, GNAI1, GNAL, GNAO1, GNAZ, GNE, GNMT, GNPAT, GNPNAT1, GNS, GOLPH3L, GOLT1B, GORAB, GOT1, GOT2, GPAA1, GPATCH1, GPC3, GPD1, GPD1L, GPHN, GPLD1, GPM6A, GPR137C, GPR146, GPR158, GPR160, GPR65, GPR88, GPSM2, GPT, GPT2, GPX7, GRAMD1C, GRAMD4, GRB14, GREM2, GRHL1, GRHPR, GRN, GRPEL1, GSPT2, GSTA1, GSTA3, GSTA4, GSTZ1, GTF2IRD1, GTSE1, GTSF1, GYS2, GZMK, H1-2, H2AC17, H2AC6, H2AC8, H2AZ1, H2BC12, H2BC12L, H2BC21, H2BC9, H4C8, HAAO, HABP2, HACE1, HADH, HAGH, HAL, HAMP, HAO1, HAO2, HAPLN4, HAUS1, HAUS3, HBB, HCK, HCLS1, HELLS, HERC5, HES6, HEXB, HEY1, HEY2, HGD, HGF, HGFAC, HHIP, HIBCH, HJURP, HK2, HK3, HLA-DPA1, HLA-DQA1, HLF, HLTF, HMGB2, HMGCL, HMGCS2, HMGN1, HMGN2, HMGN4, HMGXB4, HMMR, HMOX1, HMX1, HOGA1, HOOK1, HOXA10, HOXA13, HOXA3, HOXC6, HP, HPD, HPGD, HPR, HPS5, HPX, HRAS, HRCT1, HRG, HS3ST3B1, HS6ST2, HSD11B1, HSD17B2, HSD17B6, HSP90AB1, HSPA2, HSPB1, HYAL1, HYOU1, IARS1, ICAM3, ID1, ID2, IDO2, IER2, IFITM1, IFT81, IGF1, IGF2BP2, IGF2BP3, IGFALS, IGFBP1, IGFBP3, IGFBP4, IGK, IGLL5, IGSF9, IKBIP, IL10RA, IL13RA1, IL13RA2, IL17D, IL18R1, IL18RAP, IL1B, IL1RAP, IL1RN, IL20RB, IL2RB, IL33, IL4R, IL6ST, IL7R, ILF2, IMPDH2, INAVA, INHBC, INHBE, INMT, INPP1, INSIG1, INTS10, INTS2, INTS6, INTS7, INTS8, IPO9, IRAK1, IRF8, IRX3, ISLR, ISOC1, ISX, ITGA2, ITGA6, ITGA9, ITGAV, ITGB3BP, ITIH1, ITIH4, ITLN1, IVD, IYD, JAZF1, JCAD, JCHAIN, JDP2, JPT1, JTB, JUN, JUNB, JUND, KANK4, KAZN, KBTBD11, KCND3, KCNJ8, KCNK5, KCNN2, KCTD6, KDM6B, KDM8, KDR, KDSR, KHDC4, KHK, KIAA0232, KIAA1586, KIF11, KIF14, KIF15, KIF18A, KIF18B, KIF20A, KIF23, KIF2A, KIF2C, KIF3A, KIF4A, KLB, KLF10, KLF13, KLF4, KLF6, KLHL12, KLHL15, KLHL2, KLHL23, KLHL7, KLKB1, KLRB1, KLRF1, KMO, KNG1, KNL1, KNSTRN, KNTC1, KPNA2, KPNB1, KRT23, KRTCAP3, KYNU, LAGE3, LAMC1, LAMP3, LAMTOR1, LAPTM4B, LARP1B, LARS1, LASP1, LBP, LBR, LCAT, LCN2, LDHD, LDLR, LEAP2, LECT2, LGALS4, LGR5, LGSN, LHPP, LHX2, LIFR, LIG1, LILRB5, LIME1, LIN28B, LIPC, LIPG, LMAN1, LMNB1, LONRF1, LPA, LPCAT1, LPGAT1, LPIN2, LPL, LRG1, LRP11, LRRC1, LRRK2, LRRN3, LSM2, LST1, LTAP1, LTBP1, LUM, LURAP1L, LY6E, LYPD1, LYRM1, LYRM4, LYSET, LYSMD1, LYSMD4, LYVE1, LYZ, MACIR, MAD1L1, MAD2L1, MAGEA1, MAGEA12, MAGEA6, MAGEB2, MAGEC1, MAGED2, MAMDC4, MAN1A1, MAN1C1, MANEAL, MANF, MAOA, MAP1LC3A, MAP2, MAP2K1, MAP3K5, MAP3K7CL, MAP4K4, MAP7D2, MAPK13, MAPK9, MARCO, MARK4, MASP1, MASP2, MASTL, MAT1A, MATR3, MAVS, MBL2, MBNL2, MBOAT1, MCAM, MCC, MCEE, MCL1, MCM10, MCM2, MCM3, MCM4, MCM5, MCM6, MCM7, MCRS1, MCTP1, MCUR1, MDK, MEA1, MELK, MEP1A, METTL18, MFAP4, MFSD2A, MFSD6, MGLL, MGMT, MGST1, MICB, MICU1, MICU3, MID1, MID1IP1, MIF, MIS18A, MITD1, MKI67, MLEC, MLIP, MLYCD, MMAA, MME, MMP1, MMP12, MMP9, MMUT, MND1, MNDA, MNS1, MOGAT1, MOGAT2, MOSPD1, MPC1, MPDZ, MPEG1, MPHOSPH9, MPPED1, MPV17, MPZL1, MRAP2, MRC1, MRO, MROH2A, MRPL24, MRPL9, MRPS17, MRPS21, MRPS23, MS4A4A, MS4A6A, MS4A7, MSH2, MSRA, MST1, MSTO1, MT1E, MT1F, MT1G, MT1H, MT1HL1, MT1M, MT1X, MT2A, MTCH1, MTCP1, MTFR2, MTHFD1, MTMR11, MTR, MTTP, MTUS1, MTX1, MUC13, MXRA5, MYC, MYCT1, MYH4, MYL6B, MYO10, MYO1B, MYO1F, MYO5C, MYOM2, MZT1, N4BP2L1, NAA10, NAA20, NAA40, NAAA, NABP2, NADK2, NAMPT, NANOS1, NAP1L1, NAP1L5, NARS1, NAT1, NAT2, NAXE, NCAPD2, NCAPG, NCAPG2, NCAPH, NCOR1, NDC80, NDFIP2, NDRG1, NDRG2, NDRG3, NDST3, NDUFA1, NDUFB9, NDUFS6, NEB, NECTIN3, NEDD1, NEDD4L, NEIL3, NEK2, NEK7, NELFB, NEMP1, NETO2, NEU1, NEU4, NFIL3, NFKBIZ, NGFR, NHP2, NHSL3, NIPSNAP2, NIT2, NKG7, NKIRAS1, NKIRAS2, NME1, NMRK1, NNMT, NOAZFP, NOL7, NOSTRIN, NPC1L1, NPFFR2, NPIPB15, NPM1, NPR3, NPTN, NPW, NPY1R, NQO1, NR0B2, NR1H4, NR1I2, NR1I3, NR2C2AP, NR2F1, NR3C2, NR4A2, NR4A3, NRAS, NRBF2, NRCAM, NRG1, NSMCE2, NSUN5, NSUN6, NTAQ1, NTF3, NTN4, NUAK1, NUDCD1, NUDT1, NUDT6, NUF2, NUP107, NUP155, NUP205, NUP42, NUP43, NUP62, NUPR1, NUSAP1, NVL, NXN, NXT2, OAT, OCIAD2, ODAM, OGDHL, OIP5, OIT3, OLFML1, OLFML2A, OLFML2B, OLFML3, ORC6, ORM1, OSBPL11, OSBPL3, OSR2, OTC, OTUD6B, OXLD1, OXNAD1, OXT, P2RY13, P3H2, P3H4, PABIR2, PABPC3, PAFAH1B3, PAGE4, PAIP2B, PALM2AKAP2, PALM3, PAMR1, PANK1, PAPSS1, PAPSS2, PARP1, PARP12, PBK, PBLD, PBX1, PC, PCBD1, PCDH17, PCDH9, PCDHB14, PCDHB16, PCDHGA4, PCK1, PCK2, PCLAF, PCNA, PCOLCE, PCOLCE2, PDCD2L, PDE2A, PDE3B, PDE7B, PDGFA, PDGFC, PDGFRA, PDGFRL, PDIA6, PDK4, PDLIM5, PDZD11, PDZK1, PDZK1IP1, PEA15, PECR, PEG10, PEG3, PEMT, PEX11B, PEX11G, PFKFB1, PFKFB3, PGBD1, PGC, PGCKA1, PGLYRP2, PGM1, PHF19, PHGDH, PHLDA1, PHOSPHO2, PHYH, PHYHD1, PHYHIPL, PIAS3, PIGC, PIGF, PIGM, PIGR, PIGU, PIGV, PIK3C2B, PIK3C2G, PIK3R1, PINK1, PIPOX, PIR, PKIB, PKM, PKN1, PKN3, PLA1A, PLA2G12A, PLA2G2A, PLA2G4C, PLAAT3, PLAAT4, PLAC8, PLAG1, PLCB1, PLCXD3, PLG, PLGLB2, PLIN1, PLIN2, PLIN4, PLK2, PLOD3, PLP2, PLPBP, PLPP2, PLPP3, PLPP4, PLPPR1, PLSCR4, PLVAP, PLXNC1, PMVK, PNMA1, PNP, PNPLA3, PNPLA4, PODXL, POGK, POLA1, POLD1, POLE2, POLG2, POLQ, POLR2G, POLR2K, POLR3C, PON1, PON3, POPDC3, POU2AF3, PPARGC1A, PPBP, PPIB, PPIF, PPIL1, PPL, PPM1E, PPP1CC, PPP1R15A, PPP1R16A, PPP1R1A, PPP1R3B, PPP1R3C, PPP1R9A, PPP2R2A, PPP4R1, PRAME, PRC1, PRCC, PRDX1, PRELID1, PRELP, PRG2, PRG4, PRIM1, PRIM2, PRKAA2, PRKAB2, PRKAG2, PRKAR2B, PRKDC, PRKRA, PRMT3, PRNP, PROC, PRODH2, PROM1, PROS1, PROZ, PRPF3, PRR11, PRR18, PRRG4, PRSS53, PRSS8, PRTFDC1, PRUNE1, PRXL2B, PSAT1, PSD3, PSMB3, PSMB4, PSMC4, PSMD10, PSMD14, PSMD2, PSMD4, PSME3, PSMG3, PSPH, PSRC1, PTGES3, PTGFRN, PTGIS, PTGS2, PTH1R, PTH2R, PTK2, PTN, PTPDC1, PTPN14, PTPN3, PTPRB, PTPRC, PTPRD, PTS, PTTG1, PUF60, PUS10, PUS7, PVALB, PWWP3B, PXDC1, PXMP2, PYCR3, PYGL, PZP, QDPR, RAB11FIP4, RAB13, RAB17, RAB26, RAB27A, RAB33B, RAB3B, RABIF, RACGAP1, RAD1, RAD21, RAD51AP1, RAD51C, RAD54B, RAD54L, RALY, RAMP3, RAPH1, RASD1, RASGEF1B, RBBP5, RBBP7, RBIS, RBKS, RBL2, RBM12B, RBM24, RBMS3, RBMXL1, RBP1, RBP4, RBP5, RBP7, RCAN1, RCC2, RCL1, RCN2, RDH16, RECQL, REEP6, REG3A, RELN, RETREG1, RETSAT, RFC1, RFC3, RFC4, RFC5, RFWD3, RFX5, RFXANK, RGN, RGS1, RGS2, RGS5, RHNO1, RHOB, RIDA, RILP, RIPK4, RIPOR3, RIT1, RMI1, RMI2, RNASE4, RNASEH2A, RND1, RND3, RNF125, RNF135, RNF157, RNF20, RNF213, RNF43, ROBO1, RORA, RPL19, RPL22L1, RPL27, RPL30, RPL39L, RPL8, RPLP0, RPN2, RPP40, RPS12, RPS18, RPS21, RPS27L, RPS3, RPS5, RPS6KC1, RPS7, RRAGD, RRM1, RRM2, RRP15, RRP36, RSPO3, RTL5, RTP3, RTP4, RUNDC3B, RUSC1, S100A12, S100A8, S100A9, S100P, S100PBP, SAC3D1, SACK1D, SACS, SAE1, SALL1, SAMD5, SAMTOR, SANBR, SAP130, SASS6, SAT1, SATB1, SC5D, SCAMP3, SCGN, SCP2, SCRIB, SDF2L1, SDS, SDSL, SEC14L2, SEC14L4, SEC24B, SEC61G, SEC62, SELE, SELENOM, SELL, SELP, SEMA3G, SERPINA10, SERPINA3, SERPINA4, SERPINA5, SERPINA6, SERPINA7, SERPINB8, SERPINB9, SERPINC1, SERPINE1, SERPINF2, SERPING1, SERPINI1, SERTAD1, SESTD1, SF3A2, SF3B4, SFN, SFR1, SFRP5, SGCE, SGK1, SGMS2, SGO2, SGPP1, SH3YL1, SHBG, SHC1, SHCBP1, SHFL, SHPK, SIGIRR, SIGLEC1, SIGLEC11, SIK1, SIPA1L2, SKA1, SKA2, SKAP1, SLA, SLBP, SLC10A1, SLC13A5, SLC16A10, SLC16A14, SLC16A2, SLC16A4, SLC17A1, SLC17A2, SLC17A3, SLC19A3, SLC1A1, SLC1A2, SLC1A4, SLC20A1, SLC22A1, SLC22A11, SLC22A15, SLC22A25, SLC22A4, SLC22A7, SLC23A2, SLC25A15, SLC25A18, SLC25A20, SLC25A25, SLC25A37, SLC25A39, SLC25A43, SLC25A47, SLC26A2, SLC26A6, SLC27A2, SLC27A5, SLC28A1, SLC29A1, SLC2A2, SLC31A1, SLC31A2, SLC35D1, SLC37A4, SLC38A2, SLC38A4, SLC38A6, SLC39A1, SLC39A10, SLC39A14, SLC39A5, SLC3A1, SLC41A1, SLC41A2, SLC44A3, SLC44A5, SLC45A4, SLC46A3, SLC47A1, SLC4A4, SLC50A1, SLC51A, SLC51B, SLC5A3, SLC61A1, SLC68A1, SLC6A1, SLC6A12, SLC6A8, SLC7A11, SLC7A2, SLC9A6, SLC9B2, SLC9D1, SLCO1B1, SLCO1B3, SLCO2A1, SLCO2B1, SLITRK6, SMC2, SMC3, SMC4, SMG5, SMIM14, SMIM24, SMN1, SMOC1, SMPX, SMURF2, SMYD3, SNAPIN, SNRPA, SNRPB, SNRPC, SNRPD1, SNRPD2, SNRPE, SNX27, SOCS2, SOCS3, SOCS5, SOCS6, SOCS7, SOD2, SORBS2, SORD, SORL1, SORT1, SOWAHA, SOWAHC, SOX12, SOX13, SOX4, SOX9, SP5, SPA17, SPAG4, SPAG5, SPARCL1, SPAST, SPATA18, SPATC1L, SPATS2, SPC25, SPDL1, SPIN4, SPINK1, SPINK5, SPMIP4, SPNS1, SPOCK1, SPP1, SPP2, SPRY2, SPRYD4, SPSB2, SPSB3, SPTBN2, SPX, SQLE, SRD5A1, SRD5A2, SRGN, SRM, SRP14, SRP9, SRPX, SRSF8, SRXN1, SSR2, SSUH2, SSX1, ST3GAL6, ST6GAL1, ST6GAL2, STAB1, STAB2, STAG3, STAM, STARD5, STAT3, STC1, STC2, STEAP2, STEAP3, STEAP4, STIL, STIP1, STK39, STMN1, STOM, STT3A, STX6, STXBP6, SUCLG2, SUCO, SULF1, SULF2, SULT1A1, SULT1A2, SULT1B1, SULT1C2, SULT1E1, SULT2A1, SUOX, SUSD4, SWAP70, SYBU, SYNPO2, SYTL5, TACC3, TAF1A, TAF5, TAF6, TAGLN2, TALDO1, TARBP1, TAT, TATDN1, TBC1D31, TBCB, TBCE, TBX15, TBXA2R, TCEAL9, TCF19, TCF21, TCFL5, TCIM, TDO2, TDRKH, TEK, TENM1, TENT5A, TENT5C, TET1, TFPI2, TFR2, TGDS, TGFBR3, TGM3, THBD, THBS1, THBS4, THEM4, THNSL1, THOC2, THRSP, THSD7A, THY1, TIAM1, TIGD1, TIGD2, TIGD7, TIMD4, TIPARP, TIPIN, TJP2, TK1, TKFC, TKT, TLCD1, TLCD4, TLR3, TLR4, TLR5, TM6SF2, TMCO1, TMEM100, TMEM101, TMEM106C, TMEM131L, TMEM147, TMEM154, TMEM184B, TMEM192, TMEM220, TMEM237, TMEM256, TMEM258, TMEM267, TMEM38B, TMEM45A, TMEM45B, TMEM47, TMEM53, TMEM65, TMEM68, TMEM86B, TMEM9, TMEM97, TMEM98, TMPRSS2, TMSB10, TMT1B, TNFRSF10B, TNFRSF10D, TNFRSF11B, TNFRSF1B, TNFSF14, TNFSF4, TNS2, TOMM20, TOMM40L, TOP2A, TOP6BL, TOPBP1, TOX3, TP53BP2, TP53I3, TPD52L1, TPD52L2, TPK1, TPPP2, TPR, TPRG1, TPRKB, TPX2, TRAF5, TRAM1L1, TREH, TRIB1, TRIM11, TRIM15, TRIM16, TRIM22, TRIM24, TRIM28, TRIM35, TRIM45, TRIM59, TRIM6, TRIM71, TRIP13, TRMT11, TRMT112, TRMT6, TROAP, TRPM8, TRRAP, TSEN15, TSKU, TSLP, TSNAX, TSPAN5, TSPAN7, TSPAN8, TSPYL5, TTC13, TTC36, TTC7B, TTC9, TTK, TTPA, TTPAL, TTR, TUBA1B, TUBA1C, TUBA4A, TUBB, TUBB2A, TUBB3, TUBB4B, TUBE1, TUBG1, TUBG2, TUFT1, TUSC1, TUT7, TYMS, UBAP2, UBAP2L, UBE2A, UBE2C, UBE2E2, UBE2M, UBE2Q1, UBE2Q2, UBE2S, UBE2T, UBL7, UBR5, UBXN8, UFC1, UFD1, UGP2, UGT2B15, UGT2B28, UGT3A1, UHRF1, UPB1, UPK3A, UPP2, UQCC6, UROC1, USP1, USP21, USP38, USP43, UXS1, VASH2, VAT1, VBP1, VCAN, VGLL4, VIL1, VIPR1, VMO1, VNN1, VNN2, VPS28, VPS54, VPS72, VRK1, VSIG10, VSIG4, WASF1, WASF3, WASHC5, WDCP, WDR72, WDR76, WDSUB1, WEE1, WFDC1, WFS1, WNT11, WSB2, XDH, XK, XPNPEP2, XPO1, XPO5, XPOT, XTBD1, YEATS4, YPEL2, YWHAB, YWHAQ, YY1AP1, ZBED8, ZBTB16, ZBTB21, ZBTB26, ZBTB34, ZBTB41, ZBTB9, ZC2HC1C, ZC3H13, ZCCHC24, ZFAND5, ZFP36, ZFP62, ZFPM2, ZFYVE26, ZG16, ZGPAT, ZHX1-C8orf76, ZIC2, ZKSCAN3, ZMYM1, ZMYND12, ZNF143, ZNF165, ZNF184, ZNF200, ZNF217, ZNF251, ZNF260, ZNF280C, ZNF30, ZNF300, ZNF318, ZNF320, ZNF322, ZNF385B, ZNF404, ZNF432, ZNF468, ZNF512, ZNF514, ZNF532, ZNF57, ZNF581, ZNF600, ZNF618, ZNF623, ZNF692, ZNF782, ZNF792, ZNF813, ZNF83, ZNF883, ZSCAN16, ZSCAN2, ZSCAN31, ZSCAN9, ZSWIM5, ZSWIM6, ZWILCH, ZWINT
Column: 12672_2026_4408_MOESM1_ESM.xlsx-Table_S2-Table_S2_Full_DEG_analysis_results_for_all_three_datasets

Paper: PMC12872948 (part 1 of 2)
